Paper: PMC7952507
Source: Rummagene, which extracts columns of genes from supplementary tables. Genes are given as human symbols even where the study used another organism, and not in the table's order.

Column: 12896_2021_680_MOESM1_ESM.xlsx-Cluster_1-Gene
Caption: presents the detailed properties of these networks (These networks are available as supplementary files **S1**)  Additional file 1
Genes (21): HDAC2 TLE5 BRD4 ELOC TLE1 STAT3 CREBBP SMAD3 ATF5 NSD2 SMAD4 TLE3 EP300 STAT1 CUL2 STAT2 RUNX1 ZC3H18 ZYG11B SCAP ELOB

Column: 12896_2021_680_MOESM1_ESM.xlsx-Cluster_2-Gene
Caption: presents the detailed properties of these networks (These networks are available as supplementary files **S1**)  Additional file 1
Genes (22): H1-1 MACROH2A2 ATP5MG CCNE1 STOML2 BRF1 POLR2A NPM1 PHB2 VDAC1 POLR2B PHB1 MNAT1 DIDO1 PMPCA BCL2L1 CDK2 TP53 PMPCB CCNA2 GTF2F2 CYB5B

Column: 12896_2021_680_MOESM1_ESM.xlsx-Cluster_3-Gene; 12896_2021_680_MOESM2_ESM.xlsx-cluster_3-name; 12896_2021_680_MOESM2_ESM.xlsx-cluster_3-shared_name
Caption: presents the detailed properties of these networks (These networks are available as supplementary files **S1**)  Additional file 1
Genes (14): PRIM2 POLA1 NUP54 NUP98 RAE1 NUP62 FKBP1A POLA2 MYCBP2 NUP58 NCOA5 KPNB1 NUP214 PRIM1

Column: 12896_2021_680_MOESM1_ESM.xlsx-Cluster_4-Gene
Caption: presents the detailed properties of these networks (These networks are available as supplementary files **S1**)  Additional file 1
Genes (14): PRKAR2A MIB1 AKAP9 GSK3A CDK5RAP2 PRKAR2B PRKACA PDE4DIP CEP350 PCNT PCM1 CEP43 CEP135 CEP68

Column: 12896_2021_680_MOESM1_ESM.xlsx-Cluster_5-Gene
Caption: presents the detailed properties of these networks (These networks are available as supplementary files **S1**)  Additional file 1
Genes (13): GORASP1 SUN2 RAB5C RAB8A VPS39 GOLGA2 RAB2A RAB1A AGPS TOMM70 RAB10 VPS11 RAB7A

Column: 12896_2021_680_MOESM1_ESM.xlsx-Cluster_6-Gene
Caption: presents the detailed properties of these networks (These networks are available as supplementary files **S1**)  Additional file 1
Genes (14): EIF3M RPS17 SRP54 MRPS2 SRP19 MRPS5 MRPS25 RPL36 SRP72 MRPS27 SIL1 MDN1 RPS20 EIF4B

Column: 12896_2021_680_MOESM2_ESM.xlsx-cluster_1-name; 12896_2021_680_MOESM2_ESM.xlsx-cluster_1-shared_name
Caption: and the list of genes for every cluster (module) is provided in supplementary file **S2**  Additional file 2
Genes (12): SMAD4 NSD2 RUNX1 ZC3H18 EP300 SMAD3 STAT3 ELOB TLE3 TLE1 ELOC STAT1

Column: 12896_2021_680_MOESM2_ESM.xlsx-cluster_2-name; 12896_2021_680_MOESM2_ESM.xlsx-cluster_2-shared_name
Caption: and the list of genes for every cluster (module) is provided in supplementary file **S2**  Additional file 2
Genes (16): BRF1 PHB2 CCNE1 POLR2B CDK2 H1-1 VDAC1 BCL2L1 PMPCA POLR2A NPM1 DIDO1 STOML2 MNAT1 TP53 CYB5B

Column: 12896_2021_680_MOESM2_ESM.xlsx-cluster_4-name; 12896_2021_680_MOESM2_ESM.xlsx-cluster_4-shared_name
Caption: and the list of genes for every cluster (module) is provided in supplementary file **S2**  Additional file 2
Genes (9): MIB1 CEP43 GSK3A CEP350 PRKAR2A PCNT AKAP9 PDE4DIP CEP135

Column: 12896_2021_680_MOESM2_ESM.xlsx-cluster_6-name; 12896_2021_680_MOESM2_ESM.xlsx-cluster_6-shared_name
Caption: and the list of genes for every cluster (module) is provided in supplementary file **S2**  Additional file 2
Genes (11): MDN1 RPL36 MRPS5 EIF3M EIF4B RPS17 SIL1 SRP19 SRP72 MRPS2 MRPS25

Column: 12896_2021_680_MOESM2_ESM.xlsx-cluster_7-Unnamed_9; 12896_2021_680_MOESM2_ESM.xlsx-cluster_7-Unnamed_18
Caption: and the list of genes for every cluster (module) is provided in supplementary file **S2**  Additional file 2
Genes (18): TRIM25 PSMD8 HGS USP7 TSLIG3A IKBKE DNMT1 BAP1 IL17RA RHOA UBQLN1 RIGI TBK1 MAVS IDE CIT UBC PSMA2

Column: 12896_2021_680_MOESM3_ESM.xlsx-PPI_module_1-Unnamed_1; 12896_2021_680_MOESM3_ESM.xlsx-PPI_module_1-Unnamed_3
Caption: related drugs and their obtained interacted genes are available in detail in supplementary file **S3**  Additional file 3
Genes (6): SMAD4 EP300 SMAD3 RUNX1 STAT3 TLE3

Column: 12896_2021_680_MOESM3_ESM.xlsx-PPI_module_2-search_term; 12896_2021_680_MOESM3_ESM.xlsx-PPI_module_2-match_term; 12896_2021_680_MOESM3_ESM.xlsx-PPI_module_2-gene
Caption: related drugs and their obtained interacted genes are available in detail in supplementary file **S3**  Additional file 3
Genes (7): PHB2 NPM1 CCNE1 TP53 BCL2L1 CDK2 VDAC1

Column: 12896_2021_680_MOESM3_ESM.xlsx-PPI_module_3-search_term; 12896_2021_680_MOESM3_ESM.xlsx-PPI_module_3-match_term; 12896_2021_680_MOESM3_ESM.xlsx-PPI_module_3-gene
Caption: related drugs and their obtained interacted genes are available in detail in supplementary file **S3**  Additional file 3
Genes (5): POLA1 POLA2 FKBP1A PRIM1 NCOA5

Column: 12896_2021_680_MOESM3_ESM.xlsx-PPI_module_7-search_term; 12896_2021_680_MOESM3_ESM.xlsx-PPI_module_7-match_term; 12896_2021_680_MOESM3_ESM.xlsx-PPI_module_7-gene
Caption: related drugs and their obtained interacted genes are available in detail in supplementary file **S3**  Additional file 3
Genes (10): PSMA2 IL17RA PSMD8 RHOA BAP1 TBK1 IKBKE IDE DNMT1 HGS

Column: 12896_2021_680_MOESM3_ESM.xlsx-total-gene
Caption: related drugs and their obtained interacted genes are available in detail in supplementary file **S3**  Additional file 3
Genes (29): TP53 FKBP1A VDAC1 RUNX1 CCNE1 STAT3 TBK1 SMAD3 EP300 DNMT1 PRIM1 PSMD8 POLA2 BAP1 NCOA5 IKBKE IL17RA CDK2 NPM1 RHOA BCL2L1 SMAD4 PHB2 GSK3A POLA1 PSMA2 IDE TLE3 HGS

Column: 12896_2021_680_MOESM4_ESM.xlsx-PPI_module_2-Genes
Caption: the GO enrichment analysis for each cluster of genes are provided as supplementary file **S4**  Additional file 4
Genes (8): STOML2 TP53 BRF1 NPM1 PHB2 CCNE1 H1-1 MNAT1

Column: 12896_2021_680_MOESM4_ESM.xlsx-PPI_module_3-Genes
Caption: the GO enrichment analysis for each cluster of genes are provided as supplementary file **S4**  Additional file 4
Genes (5): NUP62 PRIM1 NUP214 NUP98 PRIM2

Column: 12896_2021_680_MOESM4_ESM.xlsx-PPI_module_5-Genes
Caption: the GO enrichment analysis for each cluster of genes are provided as supplementary file **S4**  Additional file 4
Genes (5): RAB2A RAB1A RAB10 RAB8A RAB5C

Column: 12896_2021_680_MOESM4_ESM.xlsx-PPI_module_7-Unnamed_5
Caption: the GO enrichment analysis for each cluster of genes are provided as supplementary file **S4**  Additional file 4
Genes (6): IKBKE RIGI PSMA2 USP7 MAVS TBK1

Column: 12896_2021_680_MOESM6_ESM.xlsx-BIOGRID-CORONAVIRUS-3_5_186_tab-Unnamed_8
Caption: String database (Fig. 1). Details of the PPI network are provided in supplementary file **S6**  Additional file 6
Genes (484): POLA1 PRKAR2B TRMT1 SERPING1 KMT2B DCTPP1 SFTPD NUP98 WFS1 TSLIG3A DPH5 ZNF410 PLAT ABCC1 EXOSC8 BRD2 FBXL12 SLC46A3 FAM8A1 PHB2 PPIA RAB18 MAPT NPTX1 G3BP1 PITRM1 MT-CO2 SCCPDH PYCARD ADAMTS1 GLA AP2A2 DPY19L1 ERP44 CSNK2B MRPS2 RAB10 NEU1 CISD3 BCS1L EIF4E2 IL17RA TMED5 OCIAD2 CCND1 ACADM BAG5 AASS JAKMIP1 PLD3 ZC3H18 SLC6A19 STOML2 FAR2 IRF3 POLA2 CEP43 BAG6 PDZD11 BRD4 GOLGA2 MIF4GD GTF2F2 NUTF2 POGLUT2 TBCB GCC2 EXOSC5 YIF1A STC2 POGLUT3 NPHP3 H1-1 SGTA UBAP2L HDAC2 NOMO3 COL6A1 PFDN5 SIL1 CLCC1 PSMD8 AKAP9 ZYG11B SUN2 ACSL3 NGDN RAE1 AATF TIMM10B EMC1 CDKN1B SCAP BCKDK NSD2 RPP38 CCNA2 PCNT LCP1 GGCX NCOA5 NOL10 UBC NPC2 PRIM2 ZC3H7A SDCBP FBLN5 POFUT1 POLR2B ZNF318 TIAM1 GIGYF2 IKBKE RIPK1 CAMK2D NINL TMEM97 GPAA1 CCHCR1 VPS11 ENO1 POR MACROH2A2 RUNX1 TMEM39B MIB1 SLU7 TARS2 STOM SDF2 NHERF1 PTGES2 AP3B1 NGLY1 CENPF ALG11 FRY ACAD9 TIMM10 CPNE3 MTARC1 PKD1 PVR GORASP1 PMPCB MARK2 DNAJC19 SMOC1 MASP2 RNF128 FKBP7 SLC30A9 TOMM70 STAT2 DDX10 GGH TPSB2 GOLGA7 RNF41 CEP350 TRIM25 IFIH1 PALS1 PTBP2 TBKBP1 ERC1 RTN4 SLC44A2 USP54 ATP6V1G1 HECTD1 GOLGB1 SNAPIN TERF1 CEACAM5 MIPOL1 ZNF503 ATF6 SMAD4 UBAP2 LMAN2 CREBBP CHMP2A CYB5R3 DDX21 NDFIP2 LARP7 RHOA CANX ISLR SPART CEP250 IDE NLRX1 XPA SBNO1 MYCBP2 ITGB1 VKORC1 PCSK6 NMI FAM162A HS6ST2 MBL2 NUP214 CAMLG C1orf162 CRTC3 CSDE1 PRKRA PABPC4 ZDHHC5 RAB5C ATF5 TIMM8B SMAD3 MTCH1 TOR1AIP1 BCL2L1 ARL4D PPIH SRP54 SELENOS ADISSP NDUFA10 WASHC4 PPT1 DNMT1 ATE1 DNAJC11 RSRP1 GRPEL1 MRPS27 MARK1 BRF1 F2RL1 GRIPAP1 HOOK1 ATP6AP1 CLIP4 TP53 COMT CHEK2 TRIM59 INHBE ARF6 FYCO1 UBXN8 RFC2 NPM1 ATP5MG RAB8A EIF3M TRAF3 UGGT2 MOGS BSG ATP1B1 HOXC6 NMB RAB2A NAT14 STAT1 FKBP1A SCARB1 AKAP8 NUP210 NIN DEDD2 IKBKB KRT8 TM2D3 MEPCE STAT3 SEPSECS ERO1B PLEKHF2 RAB7A MDN1 SIGMAR1 RDX PIGO PRIM1 ERMP1 SLC27A2 HS2ST1 AKAP8L BAP1 RBM41 VIM SPEN HEATR3 DNAJB1 SNIP1 CDK4 EIF4H TUBGCP3 DCTN2 ADAM9 NDUFAF1 NDUFB9 GSK3A MKRN2 CIT RCAN3 ALG8 GNB1 RAP1GDS1 NUP54 ACTB GSK3B PPIG DEFA5 RYBP CHPF2 PCM1 FOXRED2 DCAKD SLC1A5 PUSL1 TMPRSS2 GFER DIDO1 GCC1 RIGI EXOSC3 ETFA TYSND1 CNTRL SRP72 ANO6 INTS4 RPS17 NUP88 USP7 HGS PLEKHO1 CEP135 CKAP5 TLE5 MAP7D1 RBM28 SIRT5 DDAH2 LARP4B YAE1 RRP9 IFTAP ECSIT FAHD1 EIF4B FKBP15 PRKAR2A CDK5RAP2 PPIL3 PSMA2 C4A PRRC2B STING1 TAPT1 TPSAB1 EDEM3 CYB5B C1orf50 PIGS FASTKD5 BTF3 TIMM29 EP300 CEP68 UPF1 CALM1 CSNK2A2 TBK1 COQ8B GPX1 PABPC1 PLEKHA5 HSBP1 G3BP2 CDK2 MOV10 SLC30A6 ALB SRP19 OS9 SAAL1 RPL36 GHITM PKP2 TCF12 ABHD17A MT-ND4L TLE1 FBN1 VDAC1 CCDC86 TBCA TIMM9 REEP5 ACE2 AP2M1 MAVS QSOX2 ELOC NUP62 TUBGCP2 ALG5 RPS20 POLR2A CEP112 DCAF7 EXOSC2 NARS2 FBN2 NUP58 PPIB PRKACA THTPA FKBP10 PMPCA SLC30A7 PDE4DIP IMPDH2 NDUFAF2 LOX MRPS25 MARK3 CHPF ERGIC1 ARL6IP6 RETREG3 MFGE8 DPP4 PLOD2 ELOB ERLEC1 CUL2 PHB1 ATP6V1A GOLGA3 HMOX1 NLRP3 UBQLN1 USP13 DDX1 TOR1A YWHAE ATP13A3 VPS39 RAB14 KPNB1 COLGALT1 BZW2 AGPS SNRNP48 RBX1 NAE1 SLC25A21 RNF123 CCNE1 RAB1A KRT19 MRPS5 TLE3 MAT2B NEK9 LAS1L HYOU1 MKRN3 LARP1 GDF15 GNG5 N4BP2L2 CWC27 CRB3 MPHOSPH10 AAR2 RCHY1 REEP6 RALA MNAT1 CHMP2B
